Paper: PMC8748689 (part 4 of 9)
Gene lists read by software from the paper's tables and supplementary files (Rummagene). Names were converted to human gene symbols, whatever the organism studied; row order is not kept.

Column: 41467_2021_27651_MOESM5_ESM.xlsx-Supplementary_Data_2-Unnamed_26
Caption: correlation of their expression level with the ESTIMATE immune infiltration score (absolute correlation ≥ 0.**2**)  Supplementary Data 2
Genes (1011): SCCPDH, RPS18, BCR, CLTA, IRF2, CD5, NUP214, UTP20, CD33, RUVBL2, MATR3, RP2, TYK2, EPS8, ATP6V1B2, PRKDC, SEH1L, CDKN1B, XPO6, TKT, SIRT7, CD3G, SEC11A, NUP160, SOX4, HNRNPU, PIAS1, PPP1CC, PGLS, CD1D, CD79B, GMPS, PECAM1, ENO1, NR1I2, VCL, GART, SPTBN1, FARSA, CD3E, COG8, IRF8, FOLR1, SAMD9L, LMAN1, HLA-DQB1, MCM7, NAA15, MCOLN3, LYPD6, RBBP8, STXBP4, RAB7A, RFC3, RFXAP, HLA-A, CSNK2A2, KIR3DL1, TOP2B, LGR4, TRIM21, ATG12, PDCD11, BCL6, RAD18, CTLA4, RPL14, IL10, SRC, BIN2, CSE1L, IFI16, RB1, LPAR1, ARFGEF1, CEP250, CALU, JUP, SUPT16H, TRIP6, PAXIP1, XPO4, NUP210, ISG15, DDX1, PSMC6, CEACAM21, AMBRA1, HNRNPH1, CUX1, CORO1C, TRA2B, TRAF2, TMEFF1, HDAC5, MCM6, MAPK14, HSPA8, PFAS, DDX6, CSTF1, GFI1, POU2F2, H4C16, NRBF2, FGFR3, KHDRBS1, SYNCRIP, CXCR4, DHX15, CDC6, DOK1, GSTK1, VAV2, BAG2, HCK, UNC119, CAPN1, SYK, WDFY2, CD93, RBPJ, RPL23A, RBM28, HSD17B12, MAPK8IP2, PA2G4, SPTBN5, IRF2BP1, ERP29, PTK2B, ATP12A, TCTN3, RPS6KB2, FCGR1A, AASDHPPT, OTUB1, RPL32, TAPBP, PLCB2, YKT6, TRRAP, RPL35A, EEF1B2, ITGB3BP, TNF, IFI6, TMEM17, TUBA4A, IL12RB1, PCLAF, FLOT1, CDC42, HERC2, RPSA, DIABLO, NUDT21, EIF2B1, IDO1, BTRC, HIVEP2, XPO1, ARPC4, USF2, CHD4, NXF1, SEC63, ATG10, SLC39A3, CAPRIN1, H1-2, RPS5, TNPO1, CCNE2, CNBP, CHEK2, POLR2D, PFKL, CD28, BCL10, NLRP1, USP22, PSMB3, IPO7, IMPDH2, RAP1A, NASP, LAT, MSH6, CSK, ANKRD28, LRRK2, GCNT2, TGOLN2, RAF1, GFPT2, MAZ, DHX30, GOSR1, RFC5, HSP90AA1, SOD2, RAB1A, GCC2, IFNGR2, FCGR2C, LRPPRC, SPI1, LGMN, MS4A1, GNAI2, HDAC6, PHF11, SGK1, AGTRAP, COG1, COPZ2, PWP1, PTGS2, ATE1, TCTN1, LNX1, RPL24, RAB6A, DYNC2H1, CLN3, TRIM27, POLR2A, IFNA21, RTN4, WNK1, TRAPPC2, CSTB, CD8B, IRF7, NLE1, CDK7, TTC13, ARHGDIA, MAD1L1, RANBP2, KPNA3, TRIM28, SPN, LMNA, TLR2, COPA, FYB1, GRK2, CD1C, PSME4, MAPK13, ILF2, NSFL1C, SNRPA, TUBGCP2, FOXP3, STMN1, STAT1, PTPN11, TERF1, MAX, PFN1, COG4, SMC3, XPOT, RRM1, POMGNT1, EIF1AX, RCN2, COG6, SERBP1, PIK3C3, FIRRM, USP14, NAT10, CHEK1, MYC, NUCLEOLIN, RPS6, USO1, PICALM, HLA-DOA, ARFGEF2, SQSTM1, GRIN1, PPP1R16A, RPS23, PAICS, WAS, ITGA8, CAPZA1, ARL1, APEX1, TMEM216, THOC2, PSMD9, CXCL10, ACTR1A, ARHGEF1, MNDA, NUP133, HIP1R, UTP15, COL14A1, SRPRB, EZH2, CD86, BECN1, TLN1, CHERP, FLT3, FCGR2A, DLAT, ATAD2, OBSL1, NMD3, IQGAP1, GAB1, EIF3B, HELLS, TP53BP1, SRP72, FBXO5, GABARAPL1, MAD2L1, PTPN1, UBE2G2, PIP5K1C, PDS5A, CRK, PPARA, TUBB, FBL, OCRL, NONO, YWHAZ, UBA5, CD160, SH3GLB2, RAB5C, DPAGT1, AP2B1, CD59, SMAD4, TCF3, STAT2, WRAP53, HFE, POLR2H, CUL5, ILK, UCHL5, RNF213, DKC1, SERPINA1, TYROBP, COG7, FLNA, RIGI, NUP54, LIMA1, PRKACA, F5, CSF2RB, PRPF40A, ABL1, CPAP, HSP90AB1, FOS, TMEM51, RPL5, NF1, EEF1G, MYL6, POLR2E, RUNX1, NUP205, NFKBIA, KPNA5, PATZ1, PPP1CA, CARD11, B2M, WDR48, GNB1, UBE2D1, ATP6V1E1, THADA, PRMT1, YWHAH, HLA-DQA1, TREX1, KLRD1, PIK3CG, TP53, NUP155, PEBP1, RPS7, HDAC2, CREB1, RPL12, NCBP2, GABARAP, BATF2, CALM1, RB1CC1, RPS25, RHOA, RAB5IF, ELMO2, STRN4, MYO5A, ARRB2, ARPC5, TCP1, SMARCC1, PRRG4, POLR2F, MCFD2, RAC1, FGR, ARF1, IDH3A, ADAP2, TNPO2, PRPF40B, SF3B3, CLASP1, TRAPPC1, P2RY12, HEATR6, CD8A, PTGES3, LCP2, OLA1, CCND2, ACTB, CCT4, EPS15, NUTF2, NUP153, ATF2, CIITA, PPIF, RPL10A, SEC31A, GTF3C3, ITK, ELMO1, TNFRSF1B, HLA-C, CD274, GOT1, CNIH3, STAT6, GRK5, BCL2, ATIC, HLA-E, TPP2, CD1A, ADARB1, TNFSF13B, ATR, CFL1, HECW2, PRKAG2, FSCN1, TMEM63B, LARP1, HLA-DQA2, PTPRJ, DAPP1, HMOX1, EXO1, RPGRIP1L, CCT2, NPM1, SUZ12, WWOX, CUL7, PTPRC, NF2, VIPR1, NOP56, RBM8A, KNTC1, CD2, POMT2, HLA-DOB, EEF1A1, TP53RK, TANK, BATF, UNK, TFG, CALR, HUWE1, CLIC1, CKAP5, IFITM3, SNRPD1, KDM1A, RANBP9, HLA-DPB1, HLA-DQB2, HLA-DMA, LARS1, RPS3, RPL37, CTSS, SORT1, PCBP1, FGD2, KIF2A, POLR2G, ARPC2, GDI1, POLR1B, TSC22D1, ARPC3, CBR1, UPF1, LYPD3, FASLG, RPL30, RPL22, SIN3A, EIF3H, TEC, RPS15A, HLA-G, PGD, CSNK1E, RAB6B, CCT7, PLAUR, GABARAPL2, AP2M1, IGF2BP3, WDHD1, LCK, ATP2C1, NPHP1, ACADM, RCC2, FBXO6, CD68, PCMT1, TAF9, ACTR3, PPP4C, ARPC1A, CD4, ATP1B1, NPEPPS, IPO9, ARF6, SRD5A3, ACTR6, RASSF5, FLOT2, FUS, SREBF2, ARPC1B, SPTBN2, PFDN5, PTK2, DDX18, GTF2I, RPL31, ATXN1, TRAF1, FBXO22, TECPR1, MRPS17, NOLC1, IL2RB, PRKACB, VIM, EIF3A, SNRNP200, RFC4, MYO1C, DCTPP1, CCT3, CAPZA2, CTSZ, CBL, STAG1, ASXL1, FLNC, HLA-DRB5, RNF139, HINT1, PRMT5, IFIT2, BRIP1, DEDD, E2F4, NTN1, RPTOR, MYH9, CNTROB, TPM3, NEDD4, DDX51, EEF2, REL, NSD2, HIF1A, PDPK1, CDC25C, RIOK2, DDX55, OFD1, DARS2, VAV1, HLA-DRB1, MR1, IRAK1, APPBP2, SP100, DERL1, SATB1, TGFA, MRE11, SH3KBP1, IRS2, EPOR, SCARA3, PTPN6, NUP107, GBP1, PXN, FKBP8, BLNK, NUP43, IPO5, ARL13B, DTL, POLR1G, CFLAR, KLRK1, PRKCA, PAFAH1B1, MCM4, TCTN2, YES1, RORC, SIRT5, GOLGB1, YWHAB, GRAP2, CD247, MCTS1, TBX21, ST3GAL4, IFIT1, DDX19A, SUMO2, SP1, SOS1, LTA4H, RAB2A, RIF1, MCM2, INTS7, SUCLG2, HLA-DPA1, DSN1, SIAE, PIK3R1, SKAP1, COMTD1, INHBC, HSPA4L, SIGLEC5, KIF18A, IGSF8, MSH2, KIR2DL3, SERPINB4, INPPL1, HDAC4, LGALS9, YWHAQ, PAK1, EIF4A2, HLA-F, DOK2, WIPF1, HLA-DRA, HERPUD1, KEAP1, LPAR6, GATA2, NRG1, ANXA2, JUNB, ESD, TIMM13, NPHP4, PRKAG1, CSNK2A1, ANXA6, HEATR1, SCARB1, RPGRIP1, ATP6V0A1, TFAM, SIRT2, LRRC40, ANKRD17, TRAPPC5, PDCD1LG2, VSIG2, IQCB1, KLRC1, ATP6V1A, UBC, UFM1, RAB1B, PSMC4, ULK2, VDR, TFE3, LCP1, CANX, KAT2B, ARCN1, TARS1, E2F1, RBBP7, TTC28, CD55, MYO19, ACTR2, ACACA, PRKCQ, LILRB1, JAK1, G3BP1, UBA2, NUP62, GANAB, TRAPPC6B, IFNAR1, ANAPC5, PIK3CB, RAD21, SYNJ1, FYN, WDR4, MAPK8, ALDH3A2, TBP, MAPK1, RPL15, TSN, HLA-DMB, CDC25A, NSMAF, IRF4, EIF4B, ITM2B, CD1B, SMARCA4, PSMA7, PRKCD, ETS1, HDAC3, TXN, KAT2A, FN1, MTHFD1, COPG2, IKZF1, MCM3, NME2, CCR7, SCN2B, PSMD2, TBCE, LILRA3, AP2A1, SHC1, TERF2, ACTA1, EXOC5, FANCI, GRB2, SMARCE1, WIPF3, WDR1, AHCTF1, KIR2DS4, ILF3, ESR1, KIT, CDK5, IL12A, VMA21, NCKAP1L, DCTN2, BRCA1, COPE, DNM2, TUBA3D, AKR1B1, DARS1, GATA3, MAPK7, EP300, JAK2, HSPA1A, CCR5, PIP4K2B, AIMP1, ALDOA, DCUN1D1, APBB1IP, KLHDC10, ZBTB16, IL7R, IKBKG, CD63, RPS6KA1, MAPK3, GFPT1, MAP2K1, AP1M1, PDHA1, IRF5, CALM3, PSMB9, HSPE1, CDK2, H2AZ2, RALA, TAP2, HSPA9, STIM1, AP2A2, PARP14, CCT6A, LGALS3, IRF9, FAS, RINT1, BUB3, NETO2, ALDH9A1, SCAP, POLR1C, TPM1, CREB3, CHUK, SET, GTF3C2, NAALADL2, SFPQ, AP2S1, SMAD2, CD74, RER1, RPL36A, HARS1, BUB1, FCGR3A, IARS1, KCNA3, ABCE1, POM121, HNRNPR, IRF1, PRLR, PHLDA3, USF1, TAP1, SLAMF1, PSMD13, HNRNPD, ITGA4, CTSF, H3C6, C1QBP, NFKB2, IL4R, HNRNPA1, RPS24, RPLP0, CREBBP, MSN, IL6ST, BTF3, PRDM1, SMURF2, FCGRT, RPL9, OAS1, CAD, EPRS1, RPS3A, NFKB1, ZAP70, LILRB2, SDHA, PSPC1, EIF2S3, UBE2K, CDKN1A, STK4, SIAH1, RUVBL1, RAB30, TPR, IFNGR1, RBM14, FKBP3, CTSD, SIT1, PSMD4, LYN, RPL17, FLNB, IFIT3, IFNG, BYSL, SMAD3, STK24, CDK4, DCAF13, CUL4B, UHRF1, VDAC1, CAND1, MDM4, KPNA6, STAM, BUB1B, PSMB8, MYB, APTX, IGF1R, ATP1A1, CCR2, AP1S2, MYCN, CASP3, GSPT1, TIRAP, RFWD3, FOXK2, IPO4, TNFRSF14, UXS1, TRIP13, SNAP29, KATNB1, CLIP1, GOT2, ZBTB20, WASF2, DYNC2LI1, ELAVL1, PAG1, TARDBP, ATP1B3, PDCD5, STX5, PARP2, CPSF6, KIR2DL1, ANXA11, FASN, CSNK1D, NAP1L1, CCR1, HNRNPA3, NSF, RARA, HLA-B, AREG, TRAPPC6A, PIAS2, POLR2L, EWSR1, LGALS1, BAG3, AHCY, TTLL12, LILRA1, TFAP2A, AP1B1, SAAL1, RBBP4, EIF4E, S100A11, TFRC, TSR1, CYB5B, ACO2, INTS2, PLCB3, KCTD12, DNAJC16, EZR, HSPD1, PIP4K2A

Column: 41467_2021_27651_MOESM5_ESM.xlsx-Supplementary_Data_2-Unnamed_28
Caption: correlation of their expression level with the ESTIMATE immune infiltration score (absolute correlation ≥ 0.**2**)  Supplementary Data 2
Genes (1007): LYN, UBA5, GBP1, RAB6B, MYO5A, ACTA1, THY1, IRF3, ACACA, DNM2, MSN, VAMP4, ERP29, CSK, CEACAM21, EIF4A1, RAB21, RPA2, HSP90B1, BCR, P4HB, POLR1G, IRAK1, HSPA1B, LYL1, HERPUD1, PRKAA1, ADRB2, FBXW7, RASSF5, TXN, CSNK1A1, KIT, CD3E, IGSF8, TRAP1, RFC2, TYK2, SYVN1, POLL, EIF4B, UBE2D3, H3C6, GNAI1, USP10, BLNK, NOTCH1, RPN2, VPS53, CAPN1, EIF4G1, HFE, PSMA7, HDAC4, MAP2K1, CD4, IFNAR2, CSNK2A1, IGF2BP3, FIRRM, MS4A1, AP1B1, MAD2L2, FABP5, NF1, FATE1, DNAJB1, NPHP1, MAPK8IP2, FCGRT, CPSF6, RPS2, CXCR4, TUBA3D, POLR2L, POLR2G, KCTD12, VSIG2, ANXA2, SIGLEC5, ARHGEF1, PCBP1, FAS, VPS52, DDX5, TECPR1, RBBP4, PAK1, WAS, YAP1, HTR3C, SUCLG2, AHCYL1, INPPL1, BCAR1, TLR2, VTI1A, APC, PSMA8, DLG4, NME2, SATB1, HSPH1, OAS1, LILRA1, NDUFS1, SDF4, GTF3C3, OTUB1, DNAJC1, SCN2B, TFG, VCL, PSMB9, RPGRIP1, CCL19, NCKAP1, ARPC3, ATP6V1H, TTLL12, PDIA4, RAB6A, OAT, UBA52, STAT3, PFN2, H2AX, SEH1L, GATA3, RNF213, RPL18, PAFAH1B1, ACTR6, PRKCD, NDE1, CFL1, NR2F2, PDCD1LG2, GOT1, PDCD5, IL2RB, NCK1, HMGCS1, LCK, NOLC1, GFPT2, COG1, RPS6KA1, HLA-C, RPA1, COPZ2, SYS1, CD3G, FLNC, H4C8, SRP68, BOP1, TAP2, IFIT3, LGALS9, TRERF1, CD63, SFN, PSMA5, TNPO2, ADARB1, CTSZ, ETF1, SEC24C, ATP1B1, AFP, SERBP1, ANK3, TAPBP, WDR45, IFNGR1, CD86, BCL6, ITM2B, NRG1, NUP62, AASDHPPT, FASN, BCL10, GRAP2, SNRPA, ARPC5, KIR2DS4, AP2S1, TMED2, CD1D, NTN1, ITGB3BP, LARP1, JAK2, IRS4, MLST8, POLD1, EEF2, VCAM1, KCNA3, REL, PSMD5, HNRNPA3, PIM1, TREM2, CLIP1, HLA-G, ENO2, CDC42, DOK1, LGALS1, SPTA1, YWHAG, PWP1, NEDD4, APBB1IP, CLPP, GAPDH, SH3GL2, PLCB1, ITGA8, RDX, STAT1, FYCO1, LTA4H, IL10, IFNGR2, BRCA1, B2M, SUPT16H, TLR9, DRG1, SIT1, IL22RA1, CCR1, ATP6V1C1, TRAT1, CS, HLA-DRB5, ACTR3, AR, ISG15, RPS19, TNF, SKAP1, RELA, CPAP, FAM114A2, FCGR2A, PRRG4, HMOX1, PXN, IPO4, MAPRE1, HNRNPF, EIF3L, TRIM21, PRPF19, HLA-DRA, MICA, RTN4, IDO1, RCC1, EIF3C, SP1, IGHMBP2, ATG16L1, CDC20, SEC24D, HIP1R, IFIT2, PCNA, CD81, TYROBP, TRAF1, HLA-DMA, AHSA1, TNFRSF14, GRIN1, IGBP1, CEP135, IRF5, ACTN1, CD3D, PHF11, HSPA8, HIF1A, USP22, SCARB1, COG3, FASLG, SLAMF1, MNDA, DCTN4, TPT1, TMED9, RAB2A, NUP37, LGALS3BP, ACVR1, PTPN1, NPEPPS, KIF2A, SPTBN4, ERGIC3, CKAP5, NUP50, RUNX1, SYK, PRKN, EIF3I, G3BP1, ENO1, ATP1B3, ITPRIPL1, PIP4K2B, AP2A2, DDX19A, IFNG, MR1, CSF1, PRDM1, CD8B, PATZ1, CACYBP, PPP4C, ESR1, TAB1, NSDHL, HLA-DMB, STRAP, SLC39A4, VAPA, TRAPPC9, PPP2CA, ALDH3A2, SREBF2, RCC2, CALM1, CSNK1E, FOXK2, ATP6V0A1, EIF1AX, RAB8A, PML, GABRE, TMEM51, ATP5F1A, ANXA11, PGD, KATNB1, PIP5K1C, CCT4, IRF2, CKMT1A, KCNMA1, FOLR1, MATR3, SCARA3, KRAS, DAPP1, SLC25A3, PARP14, NF2, PDHB, ARPC1B, CSF2RB, SP100, TRAPPC6B, ARRB2, TSC22D1, DNAJC16, VMA21, LGMN, CTSS, MCTS1, PFN1, FGR, AREG, TCTN2, SEC13, EPS8L1, PREB, RPL35, NR1I2, PLXNA1, NCKIPSD, PPA1, PRKCA, RARS1, PLAUR, DDX1, RAP1A, PLCG2, EPHB4, ARPC4, KLRD1, TPM3, ITGB1, ATP5PO, RPL12, SOD2, SEC61B, CDCA8, SIRT5, CALD1, SQSTM1, FLNA, HGS, TERF1, HERC2, CD8A, HLA-DPB1, ZC3HAV1, GLRX5, HSPB1, ACTR2, GSK3B, NCK2, RPL28, GFAP, HIVEP2, ACTB, SLC38A1, PCGF2, VBP1, CD5, DDX19B, IL2RA, SEC22B, SORT1, LSM1, TRAPPC1, CDKN1B, ARPC2, CLU, CTNND1, RFXAP, H1-2, CYP1A1, TNFSF13B, VIPR1, STX6, RANGAP1, STMN1, IFIT1, RIGI, PTPRC, ZAP70, DOLK, PIK3R1, PPIB, CKMT1B, KIF2C, BTRC, CSF3R, NCSTN, SOCS3, IFI6, FSCN1, NSF, UBE2K, KPNA6, SLC25A16, RB1CC1, MRPL40, AGTRAP, LRPPRC, CDC50A, PRKCE, INTS2, HARS1, NUP85, RXRB, PECAM1, RAB14, RHPN2, IL3RA, E2F4, UBA1, POMC, TCP1, IRF7, NFATC1, PGRMC1, CASP3, PSMC6, LDHA, ATP5PB, OLA1, HLA-DPA1, CD28, DHX30, EPS8, TUBA1A, NLRP1, CTSD, YBX1, PRPF40B, MINPP1, PDCD1, CHERP, POU2F2, CDK2, SGSM3, NTRK1, HLA-B, LPAR6, TXNDC17, BTK, SVIL, CD1A, ULK1, PI4KA, PTCH1, ATP5F1B, IKBKB, ZDHHC17, IL7R, LAIR1, FCGR3A, RBBP8, FLOT1, JAK1, STUB1, TMED10, CRKL, RPS8, HLA-DOA, PDIA3, SPI1, AP2B1, LILRA3, KLC1, YWHAB, SOCS2, ELMO1, EIF5A, CD59, ATP1A3, VIM, COPE, HLA-DQB1, SLC25A5, DDX51, DYNLL2, PIN1, STAT4, SF3B2, IRF4, IL2RG, KNG1, SERPINA1, ATG12, DEDD, PLCB2, UBD, EGF, RNF170, CXCL10, LGALS3, PPP3CA, TGOLN2, ARF6, LARS1, PSMD10, STAT2, XRN2, SEC61A1, ITFG1, CNIH2, VDAC2, PIK3CB, UQCRC2, VDAC3, NUDT21, LMAN1, PPARG, PSMD3, POLR3K, MME, HLA-DRB1, PSMB2, TNRC6B, HSD17B10, CAV1, MCM4, ATP6V1A, HSP90AB1, SURF4, ETS2, ATG4C, NSMAF, PIK3R2, APOE, CD80, SYNJ1, SIRT1, PSME4, CREBBP, HDAC5, TCTN3, CYFIP2, AXL, DYNC1H1, CARD11, AMFR, SPTAN1, HSD3B7, ANXA1, HTR6, CD33, MTNR1A, HOMER2, PREP, PRKCZ, NFKBIA, MYCN, NLE1, WASF2, NSD2, SSR1, CALR, TLN1, WIPF1, PDS5A, FUS, HPRT1, ATF2, PSMA3, EIF4A2, HLA-DQB2, PDHA1, WDR1, IL12RB1, RNPS1, RFXANK, AKR1B1, CNNM1, ATF1, RAB1B, TAP1, JUP, KIR2DL3, GANAB, USO1, HECW2, VDR, GABARAPL1, NRAS, BAG3, DYNC1I1, ARV1, CTSC, KAT2A, TEC, RPS9, CFLAR, FGD2, A2M, PSMC4, NEK9, MCOLN3, TANK, SPP1, HTT, TLR3, BUB3, NAALADL2, CD274, SCLT1, MMS19, UBA2, CCR5, U2AF2, SBDS, CLIC4, NFKB1, LILRB1, RER1, FCGR2C, SH3GLB2, CD79B, TBP, MYO1C, SUMO3, ACADM, CD244, SPTB, TUBA1C, RTN3, SOCS1, PTGER3, PCMT1, PLS3, CD1C, BIN2, POMGNT1, ANAPC5, LYPD3, PFKP, ITGA6, PSMB8, ITK, TAGLN2, CD74, UBE3A, GCC1, CDK5, ARHGAP25, RAB5IF, PTPN6, MYO10, DDOST, GNAI2, MYL6, TMEFF1, NCAPH2, GRIN2B, ATL3, PDIA2, COPB2, UPF1, RAC1, PTPRCAP, GCNT2, ILK, HDAC3, LMNA, HCK, CCR7, NCAM1, EGR1, PSMD8, INPP5D, HDAC1, TOP2B, OBSL1, CAMKK2, FN1, PYGL, RPA3, IRS2, CIITA, ADAP2, HNRNPR, IFI16, FBXO6, VAV3, CLIC1, DPAGT1, PDIA6, YES1, CSTB, VWF, ACTG1, PGLS, CD68, CALM3, PIP5K1B, SELENON, LNX1, NRBF2, CD247, CEBPA, FLNB, SLC1A5, ACTR1A, TGFBR1, IFITM3, SMARCA4, RUNX3, TUBB6, EFNB1, PARP2, SHC1, KCNJ8, AKT2, MAP3K1, TUBA4A, ATE1, PFAS, CD79A, SMARCE1, DOK2, GTF2B, UACA, RPN1, NCKAP1L, DDX55, NDEL1, CCR2, TM2D3, HLA-F, FBL, ANK1, USF2, PPP1CA, MRPS12, TNFRSF10D, RNGTT, PSMB4, PIAS4, GABARAP, PTBP1, MYH9, EDEM1, IFITM1, HLA-E, ATAD3A, TMEM63B, STAT6, UBC, GFI1, CYCS, GMPPB, FYB1, SEC11A, BATF2, TTC13, KPNA5, RPS11, FBXW11, DCTN3, CYFIP1, IL9R, SAMD9L, VAV1, SAR1B, HLA-DQA2, FARSA, USP7, ATP6V1E1, LPAR1, PNP, NEDD4L, UXS1, GAB2, NFKB2, STAT5A, GSTK1, MCM5, STK25, GLRA2, POLR2F, HLA-A, CD93, SRC, MCM3, ILF3, MAGOH, HSPA5, IRS1, STK4, RPS6KB2, PDPK1, ACTN4, TNFRSF1B, AP1S1, HLA-DQA1, CD44, SH3GLB1, CHEK2, TFE3, CAPZA1, PTK2B, APPBP2, ARL13B, P2RY12, ITGA4, IDH3A, EZR, HUWE1, FOXO3, SH3KBP1, THADA, PSMA2, IRF8, STIP1, IKBKE, BATF, POLR2J, IL1R1, SNCA, MAPK8, RPTOR, SMC3, STING1, EED, ACAT2, PSMD9, KBTBD7, PSMC2, PRKAB2, XPO7, MAPK1, MOV10, SPN, NUP54, IPO7, FOS, IPO5, FAM91A1, PSMB3, NAT10, TBX21, KPNA4, NUDT5, TCTN1, DYNC1LI2, IL4R, CUL2, HSPA1A, IGF1R, GRB2, FEN1, TRAPPC3, EPB41, JUN, CSDE1, CLN3, JUNB, USP19, GDI1, SOX6, TNFRSF1A, NOP56, TRIP6, SEMA4F, PDS5B, CCT7, CD9, PIK3CG, CD1B, RPL11, CD2, RPL13A, GTF2E2, DCTN1, RHOA, SFXN1, CAND1, PICALM, TERF2, CUL3, CTNNB1, AP1S2, KDELR1, VCP, CLASP1, RB1, MAZ, CALM2, COL14A1, OSMR, RPS16, FCGR1A, HNF1A, TUBGCP2, CYC1, S100A11, BIN3, TUBB3, JAK3, BCAP31, CTLA4, DAD1, IQGAP1, ARFGEF2, CCNA1, LILRB2, CHRNA9, WDFY2, HLA-DOB, LCP2, IRF1, TRAPPC2, PSPC1, UNC119, RP2, PLEK, CAPZA2, RPLP1, ERAP1, NFATC2, YKT6, CASP8, UCHL5, ISLR, RAB7A, SDHA, SPTBN2, BET1, CALU, PTPN22, IRF9, TAF5, IKZF1, LCP1, UBQLN1, AKR7A2, GJA1, WASL, CD55, GTF2F1, ATP2B2

Column: 41467_2021_27651_MOESM5_ESM.xlsx-Supplementary_Data_2-Unnamed_30
Caption: correlation of their expression level with the ESTIMATE immune infiltration score (absolute correlation ≥ 0.**2**)  Supplementary Data 2
Genes (500): CD79B, LIMA1, PRDM1, FABP5, KARS1, ERBB3, ADAP2, EGR1, KLRC4, ARPC1B, DLG4, FHL1, PHF11, LPAR6, HECW2, KCNA3, SLC38A1, ARRB1, RB1, CBL, GABARAP, MET, CD5, STAT2, WBP1, FCGR1A, VAV2, CD274, SATB1, EDA, ITK, TTLL12, CTLA4, CNIH3, UNK, IKBKE, IKZF1, TNFRSF1B, HLA-DOB, SAMD9L, PFKP, TEK, RBPJ, LYL1, GFPT2, HLA-F, STK4, PLEK, CIITA, CTSC, EZR, KIR2DL1, SMAD3, IGHMBP2, CD38, FGD2, SIT1, GTF2E2, EIF5A, UBD, PRKCQ, TRAPPC1, YWHAZ, TGFA, VCL, IL12A, FCGR3A, FOXL1, ARHGEF4, MYO19, DCTN4, KIR2DL3, HIVEP2, CD2, SIGLEC5, CA14, CALM1, PREB, SOD2, ESR2, ACTG1, TAP1, CSF2RB, CSK, TLR2, PTPN22, MAX, LILRB2, FYN, EIF4A1, HLA-DPA1, CSF3R, CD1B, PRKCA, CD3D, VAV1, PATZ1, BCL10, SKAP1, LILRB1, UNC119, RPS6KA1, SLC1A5, ACTN1, RIGI, IRF8, POU2F2, ISLR, KIR3DL1, IFITM1, PIK3R3, TNIK, KIR2DS4, HFE, PARP2, IRF9, DDX19B, PTPRCAP, UPF1, GRK2, ARPC3, CD1A, SH3KBP1, STAT3, GJA1, PARP14, CD74, GATA3, FOS, TMCO6, HLA-DRB1, CD1C, CDC42, AXL, KCNMA1, CD63, FCGR2C, MAP3K5, CCR5, FASLG, MAPK13, KLRK1, CLIC1, IRF4, PEX19, CEACAM21, CD59, PIP4K2A, ALDH3A2, MAPRE1, AP1B1, TLR9, CCL19, EFNB1, TUBB6, RUNX3, IRF2BP1, TUBA1A, LGALS1, CD1D, IRS1, STAT1, TP53, EXOC7, IGF1R, CD79A, TRIM21, CTSS, YWHAB, LILRA3, CFLAR, VIM, RPTOR, RXRB, ITPRIPL1, SLC25A1, LCP1, TREM2, CXCR4, APBB1IP, KLRD1, TMEM51, NCKIPSD, CD8A, PLXNA1, HLA-DQA2, YBX1, BLNK, CCND2, LIFR, GRAP2, NTRK1, NSMAF, HMOX1, DISC1, TBX21, NFATC1, CBLB, ARHGEF1, PAG1, CYFIP1, CD3G, LAIR1, PSMA3, ARHGAP25, CDC5L, PIK3CG, COL14A1, HLA-DQB2, HNRNPD, DAG1, IRS2, BATF, ITM2B, JAK2, GRK5, VDR, TNFRSF14, CD160, IFI16, SCLT1, PSMA8, ATP6V1B2, MS4A1, HLA-DQA1, IL2RG, IL2RA, NCKAP1L, CFTR, FGR, PNP, GLT8D2, PFN1, WDFY2, DHCR24, SPN, ANK3, IFNGR2, HLA-DPB1, MYO10, BCL2, IL5RA, H4C9, AKT2, IL12RB1, CEP135, ITGA4, PAXIP1, CD93, IL10, CD8B, KLRC2, NFKB1, ETS1, TYROBP, FBXW7, EPS8L1, CD247, SIRT5, CD80, PTPRC, ACACA, DUSP3, CD33, BATF2, XPO6, GBP1, IRF7, SYK, SGK1, DAPP1, MNDA, PIP4K2B, FLT3, S100A11, SOCS3, MED20, PDPK1, CCR7, TAPBP, CAPZA1, ACTB, HLA-DMB, CHERP, PLCB2, WASL, SPINT2, MYB, IRF1, CD3E, PRKCD, IFNAR2, STAT5A, KAT2A, BRIP1, CRKL, PAICS, NCAM1, POMC, CARD11, LYN, ENO2, SH3GLB1, PDCD1LG2, PVRIG, LAT, ARF6, ANXA1, PPP1R16A, IL3RA, WAS, B2M, NUP93, IFNB1, PRKAB2, SREBF2, IGSF8, PAFAH1B1, AGTRAP, ATP1B3, LCP2, PIP5K1C, FLNA, F5, PAN2, VPS52, FSCN1, ZAP70, MR1, FOXP3, IL2RB, SPI1, AP1S2, CD4, VCAM1, CREB3, SP100, CFL1, DYNC2H1, IL7R, HBA2, SELENON, TAP2, EIF4A2, HIF1A, RAB36, BTK, CD86, ARPC2, HLA-A, STAT4, ADARB1, ALDOA, H4C14, HLA-G, PSMB9, FAS, TREX1, HGS, PDCD1, RORC, MYO5A, A2M, DARS2, DOK2, JUNB, IFI6, ARRB2, HLA-DOA, IL2, LGALS3, KLC1, NFKB2, PTGS2, HCK, TBCE, FASN, RUNX1, PFN2, HLA-DQB1, PHLDA3, UCHL5, HLA-DRB5, PRKACB, TRERF1, NLRP1, DEDD, P2RY12, IL4R, KLHDC10, LILRA1, SLAMF1, CD244, PTK2B, SYVN1, SNCA, INPP5D, LGMN, CXCL10, PTPN6, TLR3, LGALS3BP, PIP5K1B, TAB1, PRPF40B, LCK, ERAP1, ARPC4, AHCTF1, HLA-C, CCDC8, CORO1C, DOK1, HLA-DMA, CD68, TMED3, POM121, ATP1A3, OAS1, HBA1, GNAI1, HLA-DRA, GOSR1, TRAF1, KCNA6, ANK2, CCR1, UBE2D1, PSMB8, RHOA, PSMB6, DCTN5, LRPPRC, SOCS1, HSPA8, ITGA8, TNFSF13B, RAP1A, ACTR3, IPO9, KCTD12, KLRC1, SPTA1, ARV1, TLE1, HNF1A, ST3GAL4, PCMT1, LPAR1, AKR1B1, IQGAP1, VWF, TNFRSF1A, PPP3CA, HLA-B, TIRAP, GFI1, HLA-E, CD28, MSN, COPA, PLAUR, DHX35, VAV3, WIPF1, IFIT3, MAP1LC3B, RASSF5, JAK3, CSF1, IFNG, IFITM3, CDK5RAP3, TRAT1, IL9R, CTSZ, ISG15, CAV1, UBE2D3, PML, AREG, TPR, MYC, TLN1, IDO1, TNF, WDR1, STING1, OSMR, ANK1, CCR2, KIT, CD44, PECAM1, FCGR2A, NCSTN, BIN2, GNAI2, LGALS9, FYB1

Column: 41467_2021_27651_MOESM5_ESM.xlsx-Supplementary_Data_2-Unnamed_32
Caption: correlation of their expression level with the ESTIMATE immune infiltration score (absolute correlation ≥ 0.**2**)  Supplementary Data 2
Genes (978): UHRF1, SMC3, ANXA1, IMPDH2, F8, CD8B, SFPQ, GMPS, NLE1, FABP5, ILF2, ARFGEF1, BATF2, NCKAP1, TAP2, CCT5, DARS2, POLR2H, IFI16, CD79B, THOC5, CD274, TAF5, NUTF2, KHDRBS1, SLC25A16, PTPN22, PDCD1LG2, TUBA1C, BIRC5, EZH2, IFITM3, VAC14, TAPBP, VAV1, BATF, COPA, SERPINA1, TLN1, HLA-DQB2, LILRA3, POLR2B, IL5RA, ARL1, PECAM1, CD86, EIF4G1, PTPRJ, CTSZ, PTK2B, POMT2, TRAF1, IL10, PDCD6, ARHGAP25, HLA-A, INHBC, IL2, CD5, YWHAZ, USP14, MR1, RAB30, FANCI, PTK2, MYO5A, IFNGR1, TP53BP1, USHBP1, PCMT1, NR2F2, CD33, CPAP, YWHAH, HNRNPF, HEATR1, FAM241B, PVRIG, HIP1R, CIITA, LPAR6, CUL3, RAD51, LGALS3, NCK1, COPB2, RB1, PLCB3, ANLN, PSMB9, CD80, FLT3, CSTF2, CSNK2B, NONO, VCAM1, NUP153, STAT5B, VPS45, DDX18, USP22, RBM8A, MBP, EEF1A1, ZBTB16, DPAGT1, CSK, RANBP9, MYO19, PNKD, HELLS, PDCD1, VARS1, KLRD1, HNRNPC, KIF2C, POLR2J, YKT6, IL4R, TMEM51, GANAB, CD82, HGS, CDC73, CD1D, FCGR2C, TLR2, CD93, KNTC1, CEBPA, HSP90AB1, ELOC, CD1C, PSMD12, FYB1, DHX15, CHD4, SYNJ1, ATP1A3, EXOSC4, LILRA1, GRAP2, GATA1, LRPPRC, IL2RG, ITGA6, WIPF1, UVRAG, KRAS, IL12A, SH3GLB1, ERLIN2, FLNA, PRKDC, GATA2, GOLGA5, CCR1, HLA-F, IL1R1, WDR4, HSPA1A, RNPS1, CFLAR, DCTN3, PPP6C, CCL19, PES1, ADRB2, XRCC3, GSTK1, SOCS2, ENO1, MAGEA6, HSF1, HBA2, HLA-B, ITK, ATP2C1, TOMM40, HNRNPA1, SFXN1, SNRPA, RANBP1, TERF1, KLRC4, GOT2, PML, KIR2DL3, TARDBP, EPRS1, NCBP2, CD81, ETS1, DAG1, NARS1, RRM2, CSF1, XRCC5, RPL36A, DPM2, NOTCH1, TBCE, GLRX5, HFE, PHB1, UBE2K, ERP29, TFAM, STING1, IPO9, CD74, TKT, SEC24C, ATIC, CXCR4, CALM1, PDIA6, COPZ2, IL12RB1, INTS2, CYC1, MNDA, SLAMF1, LAGE3, LRRC59, PLCB1, FKBP2, GH1, GFPT1, TUFM, PRPF40A, SNRPD1, KLRC1, SYK, CAPRIN1, TNF, HTR6, CDKN1A, TEK, NCSTN, LILRB2, RAB5IF, PTPRC, HSPA1B, RTN4, EFNB2, TUBG1, KIR2DL1, KDM1A, JUN, DNM2, FASN, DHX9, PDS5A, TMEM223, SNX3, IRAK1, STK4, RPL37, CKAP5, TYROBP, BUB1, BYSL, LAIR1, RUNX3, FCGR2A, PSMD3, PIAS1, OBSL1, IRF9, XPOT, CEP250, CCDC8, AURKB, CD8A, LTA4H, NME2, SMARCC1, BCL2, PCK1, LNX1, PSMA8, RFC4, SOCS3, SF3B2, IKZF1, ATAD2, NFS1, CTSS, DARS1, CD44, SP100, PTPN6, PFN2, RPN2, FOXO3, IGHMBP2, MSH6, MYO10, ISLR, IARS2, CKMT1B, SIT1, NUP155, NCKAP1L, TFAP2A, FOXM1, ECHS1, ARRB2, PSMD14, NCKIPSD, CDKN1B, DLAT, LGMN, KIF18A, PIP5K1A, RPS6KA1, RAB1A, IFNG, PIP5K1B, PDCD11, H2AX, NUCLEOLIN, HBA1, RANGAP1, GOSR1, JAK1, TAF6, CASP8, TRAF6, KCNA3, ERBB2, MSH2, RFWD3, WDHD1, HLA-DQB1, MCM4, TRAP1, MYCN, RFX5, EIF2B1, VIPR1, IRF2BP1, FBXO6, MME, PRKCE, DIABLO, WAS, SPTBN1, ANK2, STAT1, UGGT1, STX6, PSMD7, SPTBN2, LGALS9, TNFRSF1B, U2AF2, STIP1, RBM14, C1QBP, AHCY, SLC39A4, CHEK1, DOK1, SND1, ELMO1, SAMD9L, TBX21, DDX1, GJA1, AMFR, VAV3, PWP2, LYL1, HNRNPD, CCNB2, COPZ1, HDAC1, COG2, CCR2, PIK3CG, PRDM1, CALR, PDCD6IP, TTC13, SLC1A5, ECT2, PARP14, CTAG1B, BTNL8, CCR7, RPGRIP1L, BOP1, PIK3R1, ARL13B, MAP3K1, TRAF2, NFKBIA, YES1, NUP85, KIR3DL1, ARPC1B, KAT2B, CNIH3, HLA-DMB, CD38, CTTN, HTR3C, DDX11, PDHA1, DSN1, CCT6A, FN1, NSMAF, ARPC5, CSF2RB, KPNB1, BTK, TUBB6, CD79A, RUVBL1, KPNA2, TMED3, AOC3, ARCN1, EIF6, NR3C1, AIFM1, FUS, DKC1, SPTA1, LRRK2, MS4A1, BIN2, CDC6, HLA-DOA, HDAC2, POLR2D, LCP2, PSMD1, SERBP1, SNRNP200, EPAS1, FHL1, HLA-DRB5, KLRC2, SMARCE1, TARS1, AP1M2, PGD, ITM2B, HLA-DQA1, PABPC1, TPR, CALM3, EIF5A, ITGA8, JAK3, MAGEA1, SDHA, NFKB2, RBBP4, KLRK1, UFSP2, SPN, IL3RA, EIF3A, MCOLN3, KAT2A, RFC3, OAT, CCND2, INPP5D, POU2F1, ZNF146, IPO4, ATP6V1B2, VDAC2, NUP107, LILRB1, GOLIM4, IFIT2, PSMD2, ULK1, TRIB3, TREX1, SYS1, EIF3B, CDC20, AIMP1, GRK5, P2RY12, MIF, TRIM21, HLA-DRA, PDIA3, RHPN2, TRRAP, BCR, HCK, CD1B, VIM, SSRP1, PTEN, CBL, SF3B3, CDK1, PSMD4, NUDT5, RIGI, IRF1, ARF1, TAP1, PLCG2, CNTNAP3, RCN2, RAP1A, PRKCQ, PLK1, PIM1, CAD, IRF4, PTPN1, HLA-DMA, IL6ST, CDK5RAP3, SKA1, RCC2, NEDD4, ZAP70, PIP4K2C, POMGNT1, BUB1B, CDCA8, IRF5, PRKACA, HNRNPAB, IARS1, PRMT5, CLASP1, KCNA6, HNRNPK, ITGA4, MICA, CYFIP2, CDC42, IRS2, FCGR1A, LNPEP, CCT3, CCNA2, APBB1IP, CSNK2A1, SKAP1, HMOX1, PIP4K2A, LGALS1, CD1A, SPI1, MED20, SLC25A1, CKMT1A, TANK, PLEK, MYL6, ATP1B3, ACACA, IL9R, EDEM1, TTLL12, COG1, CDC25A, RNF2, ERAP1, CPSF6, TSR1, RHOA, NDUFS1, MAP1LC3B, EGR1, KIF14, SGK1, CUL7, GOT1, LCK, EPS15, CCT2, DDX51, FOS, ARHGEF1, DCAF13, UBD, PSMC5, AXL, KCTD12, OAF, DEDD, FH, A4GNT, PSPC1, RP2, XRN1, P4HB, NUF2, PDIA4, PARP2, SCN2B, HSPA5, MAZ, SSR1, HLA-DOB, POMC, PPARG, CDC25C, SUPT16H, PSMD11, HSPE1, SBDS, LAT, SOD1, HLA-G, CSE1L, OLA1, AREG, GFI1, KDELR1, COPG2, PHF11, JAK2, CCNB1, TRAPPC9, SRC, TFG, ETF1, PSMB4, CLTC, VCL, IFNAR2, PTPRCAP, UACA, RCC1, PSMB8, PLCB2, PTBP1, FKBP3, OCRL, VDR, GFPT2, SOX4, NUP133, GAPDH, FBXO22, NOLC1, COG7, NFATC2, AKR1B1, CEACAM21, FYN, H4C8, NLRP1, CBR1, TNIK, CYFIP1, INTS4, PAXIP1, INPPL1, NCAPG, GRB2, PATZ1, DLG4, CCT8, ITPRIPL1, UBE2D3, MSN, TFRC, NAA15, TUBB3, CD244, COPS6, TRAT1, RNF213, STRN4, HNRNPA3, SOCS1, GTF3C2, FCGRT, ATXN1, FAS, IGF2BP1, CDC5L, PSMB5, ERGIC3, RUVBL2, SIRT5, PREB, MCM3, RRM1, BECN1, PAICS, SUZ12, NASP, ADARB1, HLA-E, MLST8, LCP1, SNCA, HNRNPA2B1, UCHL5, PPP2CB, CHEK2, COG3, COPS5, SEH1L, B4GALT3, RAN, FIRRM, HSP90B1, DTL, TMEM33, FEN1, GTF3C3, YWHAE, DDT, AP1S1, DUSP3, SUMO1, EFNB1, LYN, TREM2, IMMT, AHCTF1, TRIM28, WBP1, SEC31A, KPNA5, TNFRSF14, MCM7, GART, FASLG, CCNA1, HLA-DQA2, SPINT2, RBBP7, RASSF5, IL2RB, TXNDC15, DHX30, DAPP1, ALDOA, ATP5F1B, CCT7, RAB14, E2F1, NOS2, MTNR1A, LMAN1, ABCF1, NFATC1, NSF, EIF3H, PCNA, RAD23B, CHERP, HLA-C, ELAVL1, IL7R, PCBP1, KIR2DS4, CD59, NSD2, MAD2L1, TXN, SH3KBP1, PPIB, NUDC, BLNK, AP1B1, ADAP2, FCGR3A, SEC61A1, TSN, AURKA, RAB8A, PSME3, CENPA, NFKB1, UNK, HSD17B10, ILK, ACTB, LMNB1, SIGLEC5, VWF, AP1S2, SIRT2, GAB1, MAX, LZTS2, PRPF40B, ADSS2, CARD11, ILF3, CHRNA9, CSF3R, PRKCD, PIK3R2, ATP1B1, PHKG2, TRIP13, PLAUR, PPP5C, IFIT1, TMED2, CORO1C, EXO1, CD160, STK25, AHSA1, YY1, PICALM, DDOST, CENPE, PCLAF, SNRPA1, MAP3K5, GNAI2, XRCC6, VDAC3, CD2, ATAD3A, DOK2, DDX55, EIF2B2, IFNAR1, STAT5A, HLA-DPB1, KPNA6, USP10, KCNJ8, INTS7, PPIF, HIVEP2, HSPD1, ACTR2, HUWE1, COL14A1, NOP56, CLIC4, HNRNPU, CTLA4, PPP1R16A, USF2, PRKACB, NTRK1, STAU1, PA2G4, CSTF1, ATP2B2, MCC, PFAS, CCR5, CALD1, GTSE1, CD247, FGD2, GHR, APEX1, PDCD5, CAPZA2, PAG1, SACM1L, ERBB3, NRG1, CFTR, MCM2, SEC13, GATA3, LGR4, CAV1, STK11, DDB1, TNFSF13B, DNAJB1, CD3D, FGR, ATM, ANXA2, EIF3I, ARPC4, RFC5, TLR9, WDFY2, PPP2R1A, IDO1, JUNB, CD28, APOE, PCGF2, ATG4C, GLUL, NIPSNAP2, SHMT2, SOD2, SMURF2, PLS3, SRP68, IRF2, HLA-DPA1, VPS52, RAD21, ANXA6, SIRT7, TUBA1A, UTP20, CSNK1E, CD68, IRF8, FOXA1, CXCL10, CA14, CD4, CD3E, GLT8D2, STAT4, VAPA, TRIM27, FAM114A2, RBM28, ANK3, PSAT1, PSME4, CD3G, GOLGA2, XPO1, EIF4A3, HLA-DRB1, IFIT3, IL2RA, CTSD, PRPF19, APC, IGF1R, B2M, A2M, PRKAA2, PDGFRB, CACYBP, JUP, HERPUD1, EIF2S3, STAT6, HNRNPR, KCNMA1, RPAP3, FOXK2, TLR3, MRPS17, RAB2A, ARPC2, HNF1A, GBP1, NAT10, CTSC, MDH2, SET, RAE1, HSPA9, POLR1B, SHC1, AP1M1, POU2F2, ESR1, GRIA1, FOXP3, BANF1, POLR1C, PIP5K1C
